Paper: PMC8843910
Gene lists read by software from the paper's tables and supplementary files (Rummagene). Names were converted to human gene symbols, whatever the organism studied; row order is not kept.

Column: 12072_2021_10278_MOESM5_ESM.xlsx-Table_S1-Table_S1_The_top_100_up-regulated_and_100_down-regulated_genes_p_0_05_in_poly-CC_group
Caption: Supplementary file5 (XLSX 53 KB)
Genes (197): ADAMTS2, ADH4, AEBP1, AKR1C3, AKR1C8, ALOX5AP, ANLN, ANXA13, APOF, ASPM, ATAD2, AVPR1A, BCAM, BCL2A1, BIRC5, BUB1B, C1QTNF1, CCBE1, CCDC3, CCL2, CCN1, CCNB2, CD109, CD52, CDC20, CDC25C, CDC45, CDCA5, CDK1, CDKN3, CDT1, CENPF, CFP, CKAP2L, CLDN15, CLDN3, CLEC1B, CLEC4G, CLGN, CNDP1, COA3, COCH, COL3A1, COLEC10, CRHBP, CSF3R, CXCL12, CXCL14, CYP1A1, CYP1A2, CYP2B6, CYP2E1, DACH1, DCN, DHCR7, DLGAP5, DPEP2, DSG2, DTL, DTNA, ECM1, ENAH, EPHA2, ERICH5, ESPL1, ESR1, EVL, FABP4, FADS1, FADS2, FAM180A, FAM241B, FASN, FCGR2B, FCMR, FCN2, FCN3, FDFT1, FDPS, FGR, FMN1, FOXA1, FOXM1, GBP5, GCGR, GDF2, GGT5, GREM2, GSTM1, H1-5, H2AC12, H2AC13, H2AC16, H3C2, H3C3, HAMP, HAND2, HBA2, HBB, HGF, HGFAC, HJURP, HK3, HLA-C, HLA-DMA, HMOX1, ID1, IFNGR1, IGF2BP3, ILDR2, INMT, KIF14, KIF20A, KIF4A, KIFC1, KLHL23, KLRK1, LILRB3, LRRC1, LRRC8E, LUM, MAL2, MARCO, MELK, MFAP4, MFSD2A, MKI67, MSI1, MT1E, MT1H, MT1X, MYBL2, MYO1F, NCAPG, NEK2, NKG7, NNMT, NQO1, NUF2, NUSAP1, OAT, OIT3, PARP15, PARVG, PBK, PCLAF, PCSK9, PLCB2, PLEKHG6, PODN, POU2AF3, PRC1, PRDX1, PRKAA2, PRLR, PRR11, PTH1R, PTPRS, RAB3B, RACGAP1, RARRES1, RNF157, RPS6KA2, RRM2, RSPO3, RTL5, SH3RF3, SLA, SLC12A8, SLC25A47, SPC24, SPOCK1, SQLE, SRPX, STAB2, TADA1, TBC1D10C, TDO2, TDRKH, THBS2, TIAM1, TK1, TLDC2, TMEM106C, TMEM45B, TMEM97, TMEM98, TOP2A, TTC36, TTK, TUFT1, UBE2T, UGT2A3, VIL1, VIPR1, VSIG4, XRCC2
